Paper: PMC10325118
Gene lists read by software from the paper's tables and supplementary files (Rummagene). Names were converted to human gene symbols, whatever the organism studied; row order is not kept.

Column: v1.xml--Gene_name
Genes (22): ACE ACE2 ACTB ALAS2 ANPEP AR C3 COL14A1 DPP4 ENPEP ESR1 ESR2 FECH FOXA1 FOXA2 GAPDH HNF1B NQO1 PGR SIRT1 TMPRSS2 VEGFA
